Paper: PMC8297896
Source: Rummagene, which extracts columns of genes from supplementary tables. Genes are given as human symbols even where the study used another organism, and not in the table's order.

Column: pone.0254160.s007.xlsx-Fig_2D-ID
Caption: Minimal data set.(XLSX)  Click here for additional data file
Genes (5): UBA7, ACKR2, DIO2, MAB21L3, CENPX
